Paper: PMC4712678
Gene lists read by software from the paper's tables and supplementary files (Rummagene). Names were converted to human gene symbols, whatever the organism studied; row order is not kept.

Column: supp_054627.115_SuppTableS1.xlsx-Table_1-Unnamed_2
Caption: Supplemental Material
Genes (68): KCNA1, SS18L1, TMEM63B, NOP58, DACT3, GRIK2, MOV10, CTNNBL1, DLG5, RIC3, CACNA1D, CPSF6, MFN1, HLTF, KCNMA1, PTPRN2, UNC80, COPA, APOH, NOVA1, GLI1, PCP4, C1QC, GP2, PTPN14, GRIA4, IGFBP7, CCNI, CLTC, GRIA2, GRM4, RARA, AZIN1, GABRA3, CREB1, TTLL3, NEIL1, GRIA3, FAH, ENO2, NCSTN, CYFIP2, FIS1, FLNB, ACACB, SPSB3, BLCAP, RIGI, FLNA, NARF, DNTTIP1, MED21, KCNQ5, PRKAR2A, POLDIP3, GRIK1, IARS1, CADPS, HTR4, FBXL6, MEX3B, INHBA, HTR2C, ZNF397, GANAB, C1QL1, USO1, STXBP1

Column: supp_054627.115_SuppTableS2.xlsx-AD_HPC_reads-gene
Caption: Supplemental Material
Genes (34): GRIK1, FLNA, COPA, MFN1, IGFBP7, UNC80, CACNA1D, GRIA3, NOVA1, NARF, CCNI, HTR2C, GRIA4, PTPN14, CPSF6, PTPRN2, KCNA1, KCNMA1, AZIN1, GABRA3, FIS1, STXBP1, GRIK2, HTR4, FBXL6, KCNQ5, RIGI, CYFIP2, FLNB, GRIA2, CADPS, GLI1, TMEM63B, GRM4

Column: supp_054627.115_SuppTableS2.xlsx-AD_HPC_reads-gene_1
Caption: Supplemental Material
Genes (35): IGFBP7, FLNB, HTR2C, KCNMA1, GRIA3, CACNA1D, CADPS, STXBP1, FBXL6, GRM4, KCNA1, GLI1, FLNA, GRIA4, GABRA3, COPA, AZIN1, TMEM63B, GRIK1, NOP58, KCNQ5, HTR4, NARF, FIS1, CCNI, UNC80, MFN1, GRIK2, GRIA2, NOVA1, PTPRN2, CPSF6, PTPN14, CYFIP2, RIGI

Column: supp_054627.115_SuppTableS2.xlsx-AD_HPC_reads-Gene
Caption: Supplemental Material
Genes (36): HTR4, GRIA4, NARF, FBXL6, GLI1, KCNA1, NOVA1, PTPRN2, CACNA1D, UNC80, GRIA2, CPSF6, CCNI, GRIK1, KCNMA1, FLNB, AZIN1, NOP58, GRIA3, RIGI, KCNQ5, IGFBP7, GRIK2, TMEM63B, CYFIP2, COPA, MFN1, PTPN14, FIS1, GABRA3, FLNA, GRM4, CADPS, GRIK5, STXBP1, HTR2C
